Gene lists read by software from the paper's tables and supplementary files (Rummagene). Names were converted to human gene symbols, whatever the organism studied; row order is not kept.

Genes (5): TLR1, TLR2, TLR4, TLR6, TLR9
Column: mmc1.docx-0-Genes; mmc1.docx-2-Gene; mmc1.docx-3-Gene
Caption: Supplementary material

Paper: PMC6284510
